Paper: PMC4599747
Source: Rummagene, which extracts columns of genes from supplementary tables. Genes are given as human symbols even where the study used another organism, and not in the table's order.

Column: 13000_2015_Article_420.nxml--Antigen
Caption: immunostainer was used. The standard antibodies consumed, vendors, and dilutions were summarized in Table **1**  Features of the antibodies used for the immunohistochemical stainsPan-CytokeratinEpithelial Membrane AntigenPAX8WT1ERPRCD34SMADesminS100 proteinGFAPBcl2CD99MUC4HMB45Melan-AINI1
Genes (9): CD34, CD99, GFAP, MUC4, PAX8, PMEL, SMARCB1, SMN1, WT1
